Source: Rummagene, which extracts columns of genes from supplementary tables. Genes are given as human symbols even where the study used another organism, and not in the table's order.

Genes (36): ARHGAP11A, CARD9, CDK2, CDK5R1, CENPI, CFLAR, DCK, FANCA, FRY, HNRNPH3, IL15, KPNA4, LIMS1, MAP3K5, NEIL3, NFATC2IP, NFE2L2, PDS5B, PIAS3, PKNOX1, RAD51, RBKS, RBM5, RYBP, SH3BP2, SMC4, SON, SP3, STAG2, TANK, TMPO, TOP1, TRAF3IP3, WNK1, YWHAB, ZBED4
Column: BLOODA_ADV-2022-007015-mmc3.xlsx-Sheet1-Unnamed_2
Caption: Supplemental Table 2

Paper: PMC9898611
